Paper: PMC2488358
Source: Rummagene, which extracts columns of genes from supplementary tables. Genes are given as human symbols even where the study used another organism, and not in the table's order.

Column: 1471-2164-9-324-S1.xls-Aroclor_1254-Genesymbol
Caption: question as to whether deregulated genes from other gene expression profiles than from Aroclor **1**  Additional File 1Lists of genes significantly deregulated after treatment with Aroclor1254, trovafloxacin, doxorubicin, etoposide and after overexpression of c-myc. Exclusively genes possessing a RefSeq accession number were listed. The regulated genes whose TSSs are located within 100 kbp and their corresponding expression values are marked yellow. The file clearly shows that these gene pairs do not show similar expression levels. In many cases transcriptionally induced as well as transcriptionally repressed genes occur within 100 kbp  Click here for file
Genes (602): AAAS, ABCA2, ABCA4, ABCC3, ABCC8, ABCG2, ACAA2, ACACA, ACOX1, ACP1, ACP5, ACTN2, ACVR1B, ACYP2, ADAM10, ADAM17, ADD2, ADD3, ADH1B, ADH4, ADM, ADSS2, AGL, AHSG, AIMP2, AKAP1, AKAP13, AKAP9, AKR1B10, AKR1C3, ALAS1, ALDH3A1, ALDH4A1, AMY2B, ANAPC11, ANAPC5, ANG, ANGPTL3, ANKRD6, AP1B1, AP1M2, AP3S2, AP4M1, APCS, APOA2, APOL3, AQP1, AQP5, ARHGEF16, ASB1, ASIC1, ASNS, ATF3, ATG14, ATP2A1, ATP5MC1, ATP7B, ATP8B1, ATRN, BANP, BBLN, BEX3, BHLHE40, BLVRA, BLVRB, BMF, BMP2, BNIP3L, BPNT1, BST2, BTG1, BTN2A1, BZW1, C11orf24, C3, C4B, C5, C6, CA3, CACFD1, CADM1, CAPN2, CAPN5, CARD10, CASKIN1, CAVIN3, CBR1, CBX5, CCNT2, CCR1, CCT6A, CD164, CD74, CDC25A, CDC26, CDH13, CDH5, CDHR5, CDK11A, CDK20, CDK2AP1, CDK3, CDK5RAP3, CDK9, CDKN1A, CEL, CELF1, CELSR2, CENPF, CFAP410, CHD3, CHFR, CHGB, CHL1, CHRAC1, CHST1, CIDEB, CISH, CITED1, CLDN1, CLGN, CLIC4, CLIP2, CLK1, CLK2, CLP1, CNOT2, COL11A1, COL1A2, COL3A1, COL5A1, COPA, COX15, COX6A2, CPB2, CPS1, CPT1A, CRADD, CREB3, CRH, CRIM1, CRYBA4, CRYZ, CSF1, CSH1, CSPG4, CTNNBIP1, CTSV, CXCR5, CYP1B1, CYP27A1, CYTH4, DAB2, DAG1, DAPK1, DAPK3, DCTN1, DCX, DDB1, DDX18, DGKZ, DHCR24, DIAPH2, DICER1, DKK3, DLD, DPP7, DPYSL3, DTNA, DUSP1, DUSP10, DYRK1A, ECM1, EDNRA, EEF1D, EFCAB14, EIF2AK3, EIF2B1, EIF3G, EIF4EBP2, EIF5, EMP3, ENDOG, ENO3, EPB41L2, EPHA2, EPHX1, EPS15, EVI2B, EXO1, FABP1, FANCF, FAXDC2, FBLN5, FBXL2, FBXO2, FBXO8, FBXO9, FCGR2A, FDXR, FGA, FGB, FGFR1, FGFR2, FGFR4, FGG, FH, FKBP10, FKBP4, FLRT3, FOXN3, FPGS, FSD1, FUS, FZD6, G6PD, GALE, GAMT, GC, GCHFR, GCLM, GEMIN4, GFUS, GGA1, GGCX, GIT1, GJA4, GLDC, GLRB, GLTP, GLUD1, GNG4, GOLM1, GP1BB, GPC1, GPD1, GPR17, GPX2, GSN, HBP1, HCFC1, HCLS1, HDAC4, HDAC5, HERC1, HERPUD1, HEXA, HEY1, HILPDA, HK1, HLA-C, HMGCS2, HMOX1, HNRNPF, HOXB6, HOXB7, HOXB9, HPGD, HSD11B2, HSPA1A, HSPA6, HSPD1, HYAL1, ID2, IFITM2, IGFBP5, IGFBP6, IGSF1, IL10RB, IL15RA, IL16, IL18, IL1B, ILK, IRF7, IRS1, ITGAL, ITM2A, ITPKC, IVD, JAM2, JPT1, JUN, KAT2A, KEAP1, KIFAP3, KLF12, KLF13, KMT2C, KRT5, LAMA5, LAMB2, LATS2, LCN2, LDHB, LDLR, LGALS1, LGALS4, LIMK2, LIMS1, LNPEP, LSM1, LSS, LUM, MACROH2A2, MAD2L1, MAN2A2, MAN2C1, MAP2K5, MAP3K7, MAP4K1, MAPK13, MAPK8IP3, MAPK9, MARK2, MAT2A, MAT2B, MBD1, MCM2, MCRS1, MEF2C, MEN1, MET, METAP2, MFAP1, MFAP2, MKNK2, MLLT6, MOV10, MRGBP, MRPL37, MRPL42, MRPL57, MRPS10, MRPS14, MRPS18B, MS4A4A, MTCP1, MTHFS, MTMR3, MTRR, MUC2, MVP, MYBBP1A, MYG1, MYL1, MYL5, MYO6, MYO7A, N4BP1, NCAN, NCK2, NDRG4, NDUFS1, NECAB3, NEDD4L, NEK6, NEO1, NETO2, NFAT5, NFATC3, NFKB1, NFKBIE, NIN, NIPSNAP1, NKTR, NLRP2, NME4, NNMT, NNT, NOL3, NOS3, NPAS2, NPDC1, NQO1, NR1D1, NRF1, NRG1, NRXN2, NSD3, NTRK1, NUP98, NXF1, OAS1, OAT, ODC1, OGFR, OGT, OMG, ORC3, ORC6, OSBP, OSBP2, PAIP2, PAK4, PANX1, PAX6, PBX1, PCBP4, PCSK1N, PCSK2, PELO, PEX11B, PFDN4, PFKL, PGD, PHGDH, PHKG2, PIGF, PIGL, PIK3C2B, PIP4K2B, PIR, PKIG, PKP2, PLA2G4B, PLA2G4C, PLAGL1, PLCB3, PLCG1, PLEKHA3, PML, PMS1, PNMA2, PNN, POLD1, POLH, POLR2B, POLR3K, POP5, PPARG, PPM1G, PPP1R16A, PPP1R1A, PPP1R3C, PPP1R3F, PPP2R1B, PPP3CB, PREX1, PRG4, PRKAG1, PRODH, PROS1, PRPF31, PRPSAP1, PSG4, PSMA7, PSMC3, PTGDS, PTMS, PTPN1, PTPN7, PTPRG, PTPRM, QPCT, RAB31, RAB3D, RAB4A, RABGGTA, RAD17, RANBP3, RBAK, RBBP6, RBM14, RBM3, RBM4, RBM6, RBP1, RCAN1, RERG, REST, RET, RFC4, RFXANK, RGS12, RGS5, RNASE4, RNF26, RNPEP, RPL10, RPL10A, RPP14, RPS6KB2, RRAD, RRS1, RTL8C, RUNX1, S100A13, SAFB, SAXO6, SCAMP5, SCD, SDF2L1, SEC24B, SEC61A1, SELENBP1, SERPINE1, SERPINF2, SF3B3, SFRP1, SFRP4, SFTPA1, SFTPB, SH2D3C, SH3BP4, SH3GL1, SIGIRR, SIPA1, SIRT5, SLA, SLC25A11, SLC25A16, SLC2A3, SLC38A2, SLC38A5, SLC3A2, SLC49A4, SLC5A3, SLC75A1, SNRPC, SNX1, SNX15, SON, SOX18, SP110, SP2, SPAG9, SPTBN2, SRM, SRPX, SRSF6, SRSF7, SSH1, STIM1, STK25, STMN3, SUPT3H, SURF1, SYNGR2, SYNJ1, SYNM, SYT1, TAF2, TALDO1, TANK, TBXAS1, TCAP, TCIRG1, TCP11, TDO2, TDRKH, TEAD3, TFPI, TFRC, TG, TGFBR2, TGM2, TIA1, TM4SF4, TMEM187, TMEM208, TMPRSS2, TMPRSS4, TNFRSF6B, TNFSF10, TNFSF12, TOLLIP, TPI1, TPM1, TPM2, TPR, TRA2B, TREX2, TRIM16, TRIP13, TROAP, TSSC4, TUBA1A, TUBA1C, TUBB, TXNRD1, TYK2, UBE2D1, UBE2N, UBE2V1, UBE4B, UBN1, UGP2, UTRN, VAMP2, VHL, VPS16, VSTM2L, WAC, WASF3, WASHC5, WDR3, WFDC2, WWP2, ZEB2, ZFP36L1, ZNF3

Column: 1471-2164-9-324-S1.xls-Trovafloxacin-Genesymbol
Genes (1415): A2M, AADAC, ABCA6, ABCA8, ABCB11, ABCB6, ABCB7, ABCC11, ABCC3, ABCG2, ABHD3, ABITRAM, ACAA2, ACADL, ACLY, ACMSD, ACOT12, ACOT4, ACSL1, ACSM3, ACTA2, ACTR6, ACVR2A, ACY3, ACYP2, ADAM19, ADAM9, ADAMTS17, ADAMTSL3, ADAP1, ADD3, ADH1A, ADH5, ADH6, ADRA1A, AGA, AGBL2, AGMAT, AGO2, AGO3, AGXT2, AHCTF1, AHCYL1, AIFM2, AIRIM, AJUBA, AKAP8, AKR1C4, ALCAM, ALDH1B1, ALDH7A1, ALDH8A1, ALDOA, ALDOB, ALDOC, ALG13, ALMS1, AMIGO2, AMOTL2, AMPD2, ANAPC7, ANGPTL3, ANGPTL4, ANKRD12, ANKRD13C, ANKRD17, ANKRD29, ANKRD39, ANKS1A, ANO6, ANP32E, ANXA10, ANXA4, AOC2, AOC3, AOPEP, AP1G1, AP1G2, APAF1, APBB1IP, APLP2, APOA5, APOBEC3B, APOF, APOL6, APP, ARF3, ARF6, ARFGAP1, ARHGAP1, ARHGAP35, ARHGAP42, ARHGEF7, ARID4A, ARL5A, ARMC6, ARMCX4, ARNT, ARSA, ASB1, ASH1L, ASNS, ASPH, ATAD2, ATF7, ATF7IP2, ATG16L1, ATG5, ATOSA, ATOX1, ATP5PB, ATRN, B3GALNT2, B4GALT5, B4GALT6, BAX, BBLN, BBOX1, BCAT2, BCHE, BCKDHB, BCKDK, BCL6, BDH1, BDH2, BEX1, BEX3, BHMT, BID, BIRC6, BOD1L1, BPTF, BRAP, BRD1, BRD2, BRD8, BRI3, BSDC1, BTBD7, BTD, BUD13, C12orf57, C1RL, C1S, C1orf56, C2, C21orf91, C4A, C8A, C8B, C8orf33, C9orf72, C9orf85, CACTIN, CALD1, CALM3, CALR, CAMK2D, CAMK2N1, CAPN1, CAPN12, CARF, CARHSP1, CASP1, CASP8AP2, CASZ1, CATSPER3, CBLL1, CBR4, CBX3, CBX4, CCDC13, CCDC14, CCDC183, CCDC186, CCDC198, CCDC66, CCDC92, CCL16, CCN1, CCN2, CCND1, CCNI, CCT6A, CD14, CD24, CD302, CD47, CDAN1, CDC14B, CDK5RAP1, CDK8, CDKN2C, CDO1, CELSR3, CEMIP2, CENPA, CENPC, CEP104, CEP120, CEP164, CEP350, CEP76, CEP95, CEPT1, CFAP44, CFAP70, CFDP1, CFHR2, CFHR5, CFLAR, CHCHD10, CHTOP, CIART, CIZ1, CLASRP, CLEC4A, CLIP1, CLK1, CLN8, CLOCK, CLYBL, CMTR1, CNDP1, CNKSR3, CNOT1, CNOT4, COA7, COBLL1, COL1A1, COL1A2, COL27A1, COL4A1, COL5A2, COMMD1, COMT, COP1, COQ3, COQ9, COX16, CP, CPD, CPEB3, CPEB4, CPM, CPNE2, CPT1A, CRAMP1, CRCP, CREB1, CREB5, CREBBP, CREBZF, CREG1, CRLF3, CRTAP, CRTC3, CRYAA, CRYM, CSNK1D, CSPG5, CSPP1, CSRP1, CSTB, CSTF3, CTH, CTSC, CTSD, CTSK, CTSO, CUX1, CYB5D2, CYP1B1, CYP27A1, CYP2A6, CYP2B6, CYP2C18, CYP2C8, CYP2J2, CYP39A1, CYP3A5, CYP4V2, CYP51A1, CYP7B1, DAP, DAP3, DAPK1, DCAF17, DCP1B, DCPS, DCTN4, DCUN1D1, DDC, DDHD1, DDI2, DDIT3, DDO, DDR1, DDX23, DDX39A, DDX52, DDX55, DEFB1, DERA, DESI1, DESI2, DFFB, DGCR2, DHCR7, DHRS3, DHX30, DICER1, DIDO1, DIO1, DIP2A, DIP2B, DIPK1A, DIRAS3, DIS3, DISP1, DMXL1, DNA2, DNAH1, DNAJB2, DNAJC16, DNAJC24, DNPH1, DOCK7, DOLPP1, DOP1A, DPYD, DPYS, DRC8, DSC2, DSEL, DST, DSTYK, DTWD1, DUSP23, DUSP8, DYNC1H1, DYRK1A, E4F1, EBP, EBPL, ECD, ECHDC3, ECI2, ECM2, EDN1, EDRF1, EED, EEF1A2, EFCAB13, EIF2AK3, EIF4ENIF1, ELAC1, ELOVL5, ELOVL6, EML5, EMSY, ENAH, ENDOG, ENPEP, ENPP4, ENPP7, ENY2, EOGT, EP300, EPAS1, EPB41L5, EPC1, EPC2, EPHX1, ERBB2, ERBB3, ERCC8, ERGIC1, ERMP1, ERP44, ESPN, ESYT1, ETNPPL, EWSR1, EZH1, F13B, F7, FAABTP, FADS1, FADS2, FAF2, FAH, FAM135A, FAM20A, FAM216A, FAM76B, FAN1, FANCI, FARP1, FBXL18, FBXL20, FBXO11, FBXO2, FBXO31, FBXO42, FBXO9, FCGRT, FCHO2, FDFT1, FDPS, FDX1, FETUB, FGA, FGD4, FGFR2, FHL1, FHL2, FIGN, FITM2, FKBP15, FKBP1A, FLRT3, FLVCR2, FMO3, FMO5, FN1, FNDC3B, FNDC5, FNTB, FOXA2, FOXO3, FOXP1, FRMD4A, FRMD4B, FST, FUCA2, FUOM, FXR1, FYB2, G6PC1, GALK2, GAMT, GAPVD1, GARRE1, GAS2, GATD3, GATM, GBA3, GBF1, GBP1, GBP2, GBP3, GCN1, GCNT3, GDAP2, GDPD1, GFOD2, GGA1, GGA2, GGCX, GGNBP2, GIGYF2, GJB2, GK, GLA, GLCCI1, GLMP, GLYATL1, GM2A, GNAI1, GNB5, GNG12, GNMT, GOLGA3, GON4L, GOSR2, GPATCH11, GPATCH2, GPC6, GPI, GPKOW, GPLD1, GPR160, GPRC5C, GPX3, GRAMD2B, GRK5, GRN, GSTK1, GSTZ1, GTF2H1, GTF3C2, GTF3C5, GTSE1, GUCA1B, GYS1, GYS2, H1-0, H1-10, H1-2, H2BC12, H2BC12L, H2BC21, H2BC5, H2BC9, H3-3B, HACD1, HADH, HAGH, HAUS4, HEBP2, HELQ, HERC2, HERPUD1, HES1, HEXIM1, HFE, HGFAC, HIBADH, HIVEP1, HJV, HLA-B, HLA-E, HLA-F, HLA-G, HMGCL, HMGCS1, HMGCS2, HMGXB4, HNF1A, HNRNPA3, HNRNPD, HNRNPH3, HNRNPLL, HPD, HPR, HPS3, HRAS, HRG, HSD17B14, HSD17B6, HSPA13, HSPB1, HTATIP2, IBA57, ICAM1, ICE1, IDH2, IDNK, IFFO1, IFITM2, IFITM3, IFNAR1, IGBP1, IGF1, IGSF3, IKBIP, IKZF4, IL18R1, IL1R2, IL1RAP, IL22RA1, IL32, IL6R, IMPA2, INHBC, INSR, INTS2, INTS6, IP6K1, IQCB1, IRAK1BP1, IRF8, ITFG1, ITGA7, ITIH1, ITIH2, ITPR2, ITSN2, KAT6A, KBTBD7, KCNJ8, KCNK5, KCNT2, KDELR3, KDM2A, KDM3A, KHDC4, KIAA0232, KIDINS220, KIF3A, KIN, KLF15, KLF7, KLF9, KLHL18, KLHL20, KLHL24, KLHL28, KLHL29, KMT2A, KMT2C, KMT2E, KPNB1, KRABD4, KRIT1, KRTCAP3, KTN1, KYNU, L3HYPDH, L3MBTL3, LAMA3, LAMC1, LAMP2, LANCL1, LARP1B, LARP6, LDHA, LDLRAD4, LECT2, LEMD3, LEPR, LETMD1, LGALS1, LGALS4, LGALS8, LHPP, LIN37, LIN52, LIN7A, LIPA, LITAF, LMAN2L, LMBRD2, LNPEP, LONRF1, LOXL2, LOXL4, LPA, LPXN, LRATD2, LRG1, LRMDA, LRP10, LRRC14, LRRC39, LRRFIP1, LRRFIP2, LSM8, LTBP1, LTBP3, LUC7L, LUC7L2, LUC7L3, LYST, MAD1L1, MAF, MAFB, MAGI1, MAML3, MAN2A2, MAOA, MAP3K15, MAP3K3, MAP3K7, MAP4, MAP4K3, MAP4K4, MAPK1IP1L, MARCKSL1, MASP1, MASP2, MAT2A, MATN2, MAU2, MBD1, MBD4, MBD6, MBL2, MCAM, MCCC2, MCM3AP, MDN1, ME1, MED1, MED13L, MED17, MED6, MEIS2, METTL16, METTL22, MEX3C, MFAP1, MGAT4A, MGLL, MGST3, MID1IP1, MIER1, MIGA2, MIMS2, MIPEP, MIS12, MKLN1, MKRN2, MLIP, MLYCD, MMAB, MMP24, MOB1A, MORC2, MORC3, MPDZ, MPG, MPHOSPH10, MPHOSPH9, MRPL10, MRPL19, MRPS16, MRPS6, MRTFA, MSANTD2, MSH2, MSMO1, MSRA, MSTO1, MTARC2, MTF2, MTFP1, MTHFD2L, MTMR4, MVD, MXI1, MXRA7, MYO15B, MYO1D, MYSM1, N4BP2L2, NAB2, NACC2, NAGA, NAGLU, NAGS, NAPEPLD, NAT10, NAT8, NCALD, NCAPD3, NCKAP1, NCOA3, NCOA5, NDRG2, NDUFAF3, NDUFB8, NECAP1, NEDD4, NELFA, NELFB, NET1, NFX1, NFXL1, NHLRC2, NHP2, NID1, NINJ2, NIPAL2, NIPBL, NIPSNAP1, NISCH, NIT2, NKTR, NME1, NME4, NNMT, NNT, NOL11, NOTCH1, NPAS2, NPHP3, NPRL2, NPTN, NR1D2, NR1I3, NRAS, NRDC, NSD3, NSDHL, NSF, NSUN6, NUB1, NUCB1, NUCB2, NUDT21, NUP133, NUP160, NUP54, NUP58, NUP98, OAF, OGDHL, OPTN, OR2A7, ORMDL1, ORMDL2, OSBP, OSBPL2, OTC, PAH, PAICS, PALLD, PALMD, PAM, PAPOLG, PAPSS2, PAQR6, PAQR9, PARP2, PARVA, PAXIP1, PBLD, PBRM1, PBX3, PCBD2, PCGF5, PCOLCE2, PCSK6, PDCD4, PDCD6, PDE3B, PDE4DIP, PDE5A, PDLIM5, PDRG1, PDXK, PECR, PELI1, PELO, PER1, PER2, PER3, PES1, PEX1, PEX11B, PFKFB2, PFKP, PGAP1, PGAP6, PGBD1, PHF14, PHF20L1, PHF6, PHGDH, PHIP, PHLDA1, PHYH, PIAS4, PICALM, PIDD1, PIGK, PIGV, PIK3AP1, PIK3CA, PITPNA, PLA1A, PLAAT3, PLAAT4, PLEKHA5, PLEKHG1, PLG, PLIN2, PLK2, PLOD2, PLP2, PLRG1, PLS3, PLSCR4, PLXNC1, PMM2, PNISR, PNKD, PNN, POLH, POLR3A, POLR3C, PON1, POT1, POU2F1, PPARA, PPDPF, PPFIA1, PPID, PPIF, PPM1A, PPM1K, PPP1CB, PPP1R10, PPP1R12A, PPP1R1A, PPP1R3C, PPP2R1B, PPP6R3, PPWD1, PQBP1, PRCP, PRDM10, PRDX6, PRG4, PRKRIP1, PRLR, PRMT6, PROS1, PROZ, PRP4K, PRPF3, PRPF31, PRPF39, PRPF6, PRPS2, PRR13, PRUNE1, PRXL2A, PSD4, PSMB9, PSMD5, PSTPIP2, PTAR1, PTCD1, PTPN18, PTPRD, PTPRO, PUM1, PURB, PXMP2, PXMP4, PYM1, QDPR, QPRT, QSOX2, RAB11FIP4, RAB15, RAB22A, RAB23, RAB27A, RAB32, RAB3GAP1, RAB40C, RABGAP1, RAD52, RAD54L2, RAD9A, RALGAPA1, RALGAPB, RAP1A, RASSF3, RB1CC1, RBBP4, RBBP6, RBFOX2, RBM10, RBM25, RBM33, RBM5, RBP5, RCAN1, RCBTB1, RCN1, RCN2, RCOR3, RDH11, REEP6, RELB, REPS1, REPS2, RETSAT, REV1, REV3L, RGS19, RGS3, RHBDD2, RHOBTB3, RHOC, RHOQ, RHOT1, RICTOR, RLF, RMDN1, RNASE4, RNF123, RNF146, RNF166, RNF7, RNGTT, RNLS, RNPC3, RPAP1, RPE, RPGR, RPL19, RPL23, RPL37, RPL5, RPS2, RPS6KB2, RRN3, RSBN1, RSRP1, RTP3, RUNDC1, RXRB, SAFB2, SAMD4A, SAP18, SARDH, SAT1, SAXO6, SBF2, SCAND3, SCCPDH, SCD, SCYL3, SDCBP2, SEC11C, SEC16B, SEC23IP, SEC24C, SEC24D, SEC31A, SELENOH, SERINC5, SERP2, SERPINA1, SERPINA6, SERPINB1, SESN2, SETD2, SETD5, SETD6, SF3B2, SFXN4, SGK2, SGMS1, SH3BGRL, SH3BGRL2, SH3BP5, SH3D19, SH3GLB2, SH3KBP1, SH3PXD2A, SH3RF2, SIAE, SIGIRR, SIGMAR1, SIPA1, SIPA1L2, SIRT1, SIRT2, SLC10A1, SLC10A7, SLC12A6, SLC13A5, SLC16A2, SLC16A7, SLC17A1, SLC17A4, SLC17A9, SLC19A3, SLC1A2, SLC22A1, SLC22A7, SLC25A15, SLC25A16, SLC25A18, SLC25A25, SLC25A29, SLC25A34, SLC25A6, SLC27A2, SLC29A1, SLC2A10, SLC2A4RG, SLC2A9, SLC30A9, SLC33A1, SLC35A2, SLC35C1, SLC38A6, SLC39A11, SLC39A5, SLC39A6, SLC39A8, SLC41A2, SLC43A3, SLC44A3, SLC4A4, SLC51A, SLC5A9, SLC66A3, SLC67A1, SLC6A1, SLC71A1, SLC7A1, SLC7A6, SLCO1B1, SLCO1B3, SLCO4C1, SLU7, SMAD3, SMARCA1, SMARCE1, SMCO4, SMIM7, SMOC1, SNAP23, SND1, SNORC, SNRNP200, SNRNP27, SNRNP48, SNX14, SNX16, SOCS7, SOX13, SP2, SP3, SPARC, SPATA20, SPDYE1, SPEN, SPHK2, SPICE1, SPOUT1, SPP2, SPRYD4, SPSB1, SPSB3, SPTAN1, SPTBN1, SQLE, SRD5A1, SRD5A2, SREK1, SRP54, SRSF4, SRSF7, SSH2, SSTR1, STAG2, STAP2, STARD10, STAT3, STEAP1, STK36, STK38, STRBP, STRN3, STS, STT3B, STX5, SUB1, SUCLG2, SUCNR1, SUCO, SUGP2, SULT2A1, SUSD2, SUSD6, SVIL, SYF2, SYMPK, SYNJ2BP, SYNPO, SYNRG, SYT12, SYT17, SYT7, TADA1, TAF1, TAF1D, TAF5, TAGLN2, TANK, TAOK3, TAPBP, TARDBP, TAS2R14, TASOR2, TASP1, TAT, TAX1BP3, TBC1D16, TBC1D5, TBL2, TCIRG1, TEAD3, TEF, TENT4B, TEPSIN, TERF2, TEX10, TFR2, TGFBI, TGFBR1, TGFBR3, TGM2, THRB, THRSP, THUMPD1, TIMM8B, TIMP3, TIPE1, TJP1, TLCD3A, TM2D1, TM4SF1, TM7SF2, TMBIM4, TMCC1, TMCO6, TMED10, TMEM176A, TMEM176B, TMEM205, TMEM37, TMEM41A, TMEM45A, TMEM45B, TMEM63A, TMEM68, TMEM87A, TMEM97, TMF1, TMPRSS2, TMSB10, TMT1B, TNFRSF10A, TNFRSF10B, TNFRSF10D, TNFSF11, TNFSF13B, TNKS2, TNPO1, TNRC6A, TNRC6B, TOB1, TOB2, TOP3B, TP53BP2, TP53I3, TPCN1, TPD52, TPD52L1, TPGS2, TPP1, TRA2A, TRADD, TRAPPC6A, TREX1, TRIB3, TRIM14, TRIM23, TRIM25, TRIM28, TRIM33, TRIM52, TRIM73, TRIOBP, TRIP11, TRMT1, TRMT10B, TRMT13, TRPV1, TRPV4, TSC22D2, TSKU, TSPAN31, TSPAN4, TSPAN6, TSR1, TSTD2, TTC12, TTC33, TTC39C, TUBE1, TUBGCP3, TVP23B, TXNDC15, TXNDC9, U2SURP, UBAP2L, UBE2H, UBE2I, UBE2J2, UBE3B, UBE3C, UBLCP1, UBR2, UGP2, UGT1A6, UGT2A3, UGT2B15, UGT2B28, UGT3A1, UNC45A, UNC5CL, UPF1, UPF2, UPF3B, UPP2, USP15, USP19, USP33, USP34, USP37, USP45, USP53, USP54, USP6NL, USP8, USPL1, UTP6, UTRN, UVSSA, VAMP1, VAMP5, VAT1, VCPKMT, VEGFA, VIL1, VNN1, VOPP1, VPS11, VPS16, VPS9D1, WDR1, WDR12, WDR33, WDR82, WHAMM, WHR1, WHRN, WLS, WNT3, WRAP73, YIPF4, YPEL1, YPEL2, YPEL5, ZBED1, ZBTB17, ZBTB35, ZBTB40, ZBTB44, ZBTB48, ZC3H12D, ZC3H13, ZC3H18, ZCCHC10, ZCCHC14, ZCCHC4, ZCCHC7, ZCCHC8, ZDHHC2, ZDHHC9, ZFHX4, ZFP1, ZFP90, ZKSCAN1, ZMYM4, ZMYM6, ZNF143, ZNF146, ZNF155, ZNF177, ZNF207, ZNF224, ZNF227, ZNF232, ZNF251, ZNF263, ZNF264, ZNF274, ZNF292, ZNF3, ZNF30, ZNF302, ZNF329, ZNF33A, ZNF350, ZNF398, ZNF407, ZNF432, ZNF45, ZNF500, ZNF512B, ZNF564, ZNF567, ZNF573, ZNF585A, ZNF592, ZNF596, ZNF606, ZNF614, ZNF621, ZNF639, ZNF658, ZNF721, ZNF75A, ZNF75D, ZNF84, ZNF875, ZNRF3, ZSCAN16, ZSWIM8, ZXDC, ZZEF1, ZZZ3

Column: 1471-2164-9-324-S1.xls-Doxorubicin-Genesymbol
Genes (566): ABCA12, ABCA8, ABCB6, ABCB7, ABCC3, ABCF2, ACSL5, ACSS2, ACY3, ADAMTSL3, ADAMTSL4, ADGRL2, ADPRS, AFM, AGXT2, AIRIM, AJUBA, AK2, AKAP7, AKIRIN2, ALB, ALDH3A2, ALKBH1, ANGEL1, ANKRD37, ANKRD44, ANXA9, APEH, APOC2, APOL1, APOL2, APOL6, APP, APPBP2, ARF6, ARG2, ARHGAP35, ARHGDIA, ARID2, ARIH2, ARL4A, ARL4D, ARMC8, ARRDC4, ASPH, ASTN2, ATMIN, ATOSA, ATP11B, ATP9B, BACH1, BBS7, BBS9, BCAT2, BCLAF1, BEX2, BHLHE40, BLNK, BLTP2, BOLA3, BRD4, BTF3L4, C15orf40, C1QBP, C1orf162, C7orf25, CACNA1D, CALD1, CARNMT1, CBR4, CCDC22, CCDC90B, CCSAP, CDIP1, CDK14, CDK9, CDKN1A, CDRT4, CDV3, CEP68, CHCHD5, CHD9, CHI3L1, CHN2, CHSY1, CIRBP, CKB, CLTCL1, CNIH4, CNNM2, CNOT8, CNTNAP2, COA3, COMT, CORO1B, COX11, COX20, COXFA4L3, CPM, CREM, CRLS1, CROT, CRYZL1, CSAD, CSNK2B, CSRNP2, CSTA, CTDSPL, CTH, CTNS, CXorf38, CYP1A1, CYP1B1, CYP2B6, CYP4A11, DARS1, DCAF7, DDA1, DDAH2, DDB2, DDI2, DDX19A, DEPDC7, DHDDS, DLC1, DMXL2, DNAJC10, DPH5, DVL2, DYSF, DZIP3, EDEM1, EEF1D, EFHD2, EGLN2, EIF1, EIF2AK4, ELL3, EMSY, ENSA, ENTREP3, ENY2, EPB41L4A, EPC1, EPHX1, EPO, EPPK1, ERI2, ERLIN1, EWSR1, FARP1, FAXDC2, FBXO22, FBXO28, FBXW5, FDFT1, FDXR, FERMT2, FGFR1OP2, FHIT, FKBP15, FKBP4, FKBP5, FLII, FLNB, FLVCR2, FOXA3, FPGS, FRY, FTH1, FXR2, GADD45A, GCAT, GDF15, GFM2, GFUS, GLS2, GOLPH3, GPANK1, GPI, GPR180, GPRC5C, GPT, GPX1, GPX2, GRB10, GTF2A1, GUCA2B, H1-2, H2AC6, H2AJ, H2BC21, HELZ2, HIC2, HIGD2A, HIRA, HIVEP2, HLA-B, HLA-C, HLA-E, HNRNPUL2, HOMER2, HOOK1, HPCAL1, HPS5, HSD17B12, HSD3B7, HSDL2, HUS1, IDNK, IER5, IFIT3, IGFBP2, IGSF3, IKZF4, IL10RB, IL17RC, ILK, ILRUN, INF2, INSIG1, INTS4, IRF2BP2, ITGB2, JUND, KBTBD2, KCTD5, KDELR1, KDM4C, KDM8, KIF22, KIF3B, KIF9, KLF11, KLF12, KLHL26, KRABD5, KRAS, KYNU, L3MBTL3, LAD1, LRATD2, LRP11, LRRC31, LRSAM1, LSM10, LSR, LYPLA2, MAGED1, MAP4K4, MAPKAPK2, MCCC2, MDM2, MED13L, MEST, MFNG, MOGAT3, MPZL1, MR1, MRPL49, MRPS18A, MRS2, MSH3, MSI2, MSMO1, MT1F, MT1H, MT2A, MTAP, MTHFD1L, MTHFD2L, MTNAP1, MTSS1, MXD4, MYO10, MYO1D, NADK, NAGS, NANOS1, NANP, NAP1L4, NCOR2, NDUFS6, NEK8, NF2, NFIC, NOD2, NOL3, NPAS2, NR1D2, NR1I3, NR4A1, NTPCR, NUP62, OAF, OGFOD1, OIP5, OPHN1, P4HA1, PANK2, PAWR, PBRM1, PCGF2, PCGF5, PCM1, PCNA, PCNP, PCSK6, PDE3B, PDK1, PGAP1, PGAP3, PHAF1, PHF13, PHF14, PHLDA3, PHYHIPL, PIGS, PKN2, PLAAT4, PLCL2, PLK2, PLOD2, PLXNC1, PNPLA5, POGLUT1, POGLUT3, POLDIP2, POLH, POLI, POLR1E, POMGNT2, PPARG, PPFIBP2, PPOX, PPP1R16A, PPP2R1A, PPP3CA, PPP4R3B, PRDX1, PRICKLE2, PRKAG2, PRPF40B, PRRG4, PRXL2C, PSAT1, PSIP1, PSMB10, PSMB9, PSMC3IP, PSMD4, PSME2, PSME4, PTGR1, PTP4A1, PTPRG, PTPRM, PUM2, R3HDM2, RAB22A, RAB2B, RAB33B, RAB37, RAB3C, RAD51C, RALGPS1, RALGPS2, RANBP2, RAPGEF1, RAPGEF2, RBAK, RBM12B, RBM4B, RBPMS, RCAN2, REEP1, REPS2, REXO2, RGL1, RHEB, RHOD, RIOK3, RMC1, RNF114, RNF146, RPL13A, RPL23A, RPL37A, RPL38, RPL9, RPS11, RPS12, RPS17, RPS19, RPS20, RPS24, RPS27, RPS27L, RPS29, RPS6KA2, RRAGC, RRM2B, RTN4RL1, RUBCN, RXRA, S100PBP, SALL1, SAV1, SCD, SCFD1, SCO1, SDF4, SEC16B, SEC22B, SEC31A, SELL, SERPINB8, SERPINE1, SERTAD2, SESN1, SGCE, SHANK2, SHB, SIGIRR, SIGMAR1, SIRT2, SIVA1, SLC1A2, SLC20A1, SLC23A1, SLC25A1, SLC25A16, SLC25A30, SLC25A6, SLC29A3, SLC30A1, SLC35A2, SLC35A4, SLC40A1, SLC43A3, SLC6A6, SLX9, SMARCD1, SMARCE1, SNAPC1, SNAPC5, SNX11, SOD2, SOS1, SP100, SPAG4, SPATA7, SPCS3, SPRED1, SPRYD3, SPSB1, ST3GAL3, ST6GALNAC4, ST7, STOM, STON2, STRN4, STXBP4, STYXL1, SULF2, SUMO4, SUSD3, SYNM, TACC1, TAF11, TAF6, TAF9B, TARS3, TASP1, TCEA2, TFE3, TFR2, TGM2, THUMPD1, TIGAR, TIMELESS, TIMM8B, TIMP3, TIRAP, TJP3, TM2D3, TM7SF3, TMCO6, TMEM140, TMEM185B, TMEM200B, TMEM268, TMEM41A, TMEM8B, TNFRSF1B, TNFRSF9, TNFSF10, TNPO3, TNRC6C, TOP3A, TOR1AIP2, TOR3A, TP53INP1, TPD52L2, TRAK1, TRAPPC6A, TRIAP1, TRIM2, TRIM22, TRIM24, TRIM52, TRPM7, TSC2, TSLIG3B, TSLP, TSPAN4, TSR1, TTC1, TTC14, TTLL5, TUBA4B, TULP4, TYMS, UBA1, UBE2B, UBE2L3, UBE3C, UBR5, UCHL1, UCK1, UGT2B15, UGT2B28, UGT3A1, UROD, USP18, USP39, VPS13A, VRK2, WDFY3, WDR59, WWOX, XPC, XPO1, YAE1, YIF1B, ZBTB5, ZC2HC1A, ZC3H10, ZC3H12A, ZCCHC17, ZFYVE1, ZKSCAN1, ZMYND8, ZNF277, ZNF331, ZNF347, ZNF407, ZNF410, ZNF443, ZNF45, ZNF652, ZNF655, ZNF706, ZNF710, ZSCAN2, ZXDB
